Gene lists read by software from the paper's tables and supplementary files (Rummagene). Names were converted to human gene symbols, whatever the organism studied; row order is not kept.

Genes (38): AEBP1 ASCL1 CBFB CREG1 DACH1 DCAF6 EGR3 ELK4 EYA1 GATA2 GATA3 HAND1 HEY1 ID1 IFI16 ISL1 KLF13 KLF7 MAML2 MEOX1 MEOX2 NOTCH2 PBX3 PHOX2A PHOX2B PRRX1 SATB1 SIX1 SIX3 SIX4 SMAD3 SOX11 SOX9 TFAP2B WWTR1 ZFP36L1 ZNF217 ZNF536
Column: 41597_2020_Article_458.nxml--ADRN_SE
Caption: SE-associated genes in Table S3 to identify core regulatory transcriptional circuitry in neuroblastoma using 2**5**  Super-enhancer-associated transcription factor comparisonsASCL1DACH1EYA1GATA2GATA3HAND1HEY1ISL1KLF13KLF7PBX3PHOX2APHOX2BSATB1SIX3SOX11TFAP2BZNF536MES SEAEBP1CBFBCREG1DCAF6EGR3ELK4ID1IFI16MAML2MEOX1MEOX2NOTCH2PRRX1SIX1SIX4SMAD3SOX9WWTR1ZFP36L1ZNF217

Paper: PMC7156688
